Paper: PMC11245308
Source: Rummagene, which extracts columns of genes from supplementary tables. Genes are given as human symbols even where the study used another organism, and not in the table's order.

Column: elife-95318-supp1.docx-0-Gene
Genes (22): AKT2 BMP2 CCL28 EBI3 EGFR GAPDH HNRNPC IL1A IL6 ITGB3 LIF MAP7D1 MBNL1 MFGE8 MMP24 MMP9 RBM7 SF3B2 TGFB1 ZEB1 ZEB2 ZMYND8
